Paper: PMC12349724
Gene lists read by software from the paper's tables and supplementary files (Rummagene). Names were converted to human gene symbols, whatever the organism studied; row order is not kept.

Column: ppat.1013403.s010.xlsx-RNA_Sequencing-geneID
Genes (20): BNIP3L, CACNA1I, CCL2, CCNT2, CLCN2, CNGB1, EDEM3, EGR1, FOS, FRAT1, KIF5B, KITLG, LAMA1, LDHD, PLAU, RAD50, REV3L, SLC1A3, SPDYC, TAS1R3
